Paper: PMC6822243
Source: Rummagene, which extracts columns of genes from supplementary tables. Genes are given as human symbols even where the study used another organism, and not in the table's order.

Column: MOL2-13-2305-s009.xlsx-IglesiasGato-Gene_Symbol
Caption: total, representing 67% of the Latonen proteome, as was shown in Fig. S15 and **Table S8**  Table S8. Regulated proteins in PCF, PCZA, Latonen and Iglesias‐Gato cohorts  Click here for additional data file
Genes (1206): TUBB, DDX56, VARS1, AAGAB, LTV1, CRK, SEPTIN3, WBP2, PFN1, YBX1, VASP, AHSA1, AFG3L2, VTA1, MOGS, COG8, NUCB2, VWA8, CDC37, GNPNAT1, BCAT2, SERINC1, LSR, MRPS2, RPS2, RPL24, URB1, MRPL19, RANGAP1, SF3B1, PNN, INPP1, ADIRF, LIG3, SCFD1, ACSF2, HID1, IDNK, NPM3, ARRB1, CTSG, MBLAC2, ANKRD13A, TGM2, MRPL24, MME, ADI1, ENAH, TOR2A, DSTN, DSG2, ARFGAP3, GTPBP10, VPS26B, FLII, SFXN2, SET, NUP188, ATOX1, MOV10, PURA, NPC2, RPL18, FNBP1L, AP2B1, UBE3A, CCT6B, MIPEP, MDH2, PARS2, SRI, NELFE, SMAD4, SDF4, MRPL20, TIMM23, MYBBP1A, GPHRA, CCT6A, PGM5, TCOF1, CRABP2, HINT1, SCYL1, DKC1, COPZ1, CYB5R3, ACLY, ITPK1, WDR70, MTFP1, USP14, DARS2, ITFG1, PRDX5, TSR1, MRPL3, TRAP1, RNF213, TPP2, PECR, LRBA, BLOC1S3, ST13, FTO, UBE2L3, TWF2, BKGD, RTN3, RPL23A, GFM1, GPC6, ARL3, GTF3C3, EXOC5, PSMD1, SUMF2, COG3, TOM1, AK1, MTAP, CNRIP1, DOCK7, EIF3B, MSH6, AIFM1, PEA15, APPL2, PA2G4, ATP11B, CCDC93, TRIO, XYLB, RPL28, BIN1, ANXA4, CCT7, CCDC90B, FABP3, USP7, NUP93, PARK7, CFL2, AKR1B1, UNC13B, DCK, BAG3, RARS1, HSD17B11, GTF2H2C, RBP1, CCT5, ERGIC2, EXD2, NES, PTBP2, CCS, S100A10, EIF2D, ALDOA, PHGDH, FOXRED1, THOC2, MAPK1IP1L, PHIP, EMD, PDK1, RPL37, RUVBL1, GALNT2, RSL1D1, PYCR1, EIF2AK4, TM9SF4, HDGFL3, NPM1, PICK1, OCRL, CNN2, C1orf198, EEF1G, INTS5, TUBB8, RPLP0, PHF10, S100A13, C12orf75, HSPA14, TTLL12, COPS2, ALAD, NSF, PTGR3, NXF1, TBK1, MAT2B, HSPA13, MCFD2, FDXR, TINAGL1, EEF1B2, GNG12, UQCC2, UBXN1, TAF6, MTRES1, CAVIN1, RPL8, RPS6, ACAD8, AMACR, GRK2, ETF1, CSRP1, CS, DYNC1I2, FKBP11, FAM169A, MAP7D1, MAD1L1, MROH1, RPL29, DPYSL3, INTS14, NOL9, CKAP5, DNAJC7, ALDH18A1, ACAT2, PFKFB2, PPP1CA, ACBD3, OSTF1, HSD17B4, TGFB1I1, ANP32A, EIF3H, CAPG, ADAR, EIF2A, ALDH1A1, STX5, GYG1, LMF1, ANK3, GATD3, RPE, CAD, TRIM36, CAPN1, PIN1, TOMM22, PRXL2B, PDIA3, RPL19, HNRNPH3, MTIF2, SEC24C, MRPL22, LACTB, C1QBP, DNAJB2, USO1, CAMKK2, RNH1, ITGB6, RPL22, ARPC4, GSTP1, SARM1, ATP6V1F, EEF2, VCL, SLC2A1, SLC25A13, GADD45GIP1, MPP7, DHX15, MRPL54, SLC27A2, SPTBN2, CSTB, NOL6, PPA1, GTF3C4, ARCN1, FN3KRP, TPP1, RAB34, DLAT, PTPRK, ATPAF1, LMNA, COL18A1, MCAM, KANK2, COX7A2L, UGGT1, MRPL45, PIK3R2, ZMYM4, TPRKB, GRB2, SRPRA, NUP133, CALM2, H1-10, COL4A1, GLMN, LSS, ETFB, STAT5B, HMG20B, TBCEL, ZW10, S100A6, RPL4, ARG2, PKN1, COG2, LAMA2, ZYX, AIMP1, PSMD3, PDXDC1, GSTM3, MRPL10, MRPL50, TPSAB1, MOXD1, FKBP4, UTP20, XPOT, KLC2, LMNB1, QDPR, ABHD12, GPD1L, AP2A2, PHB1, CDK11B, TSPAN15, CSTF3, IK, PYGL, MVB12A, HSPA9, SND1, HDLBP, UTP25, GTF3C1, PRNP, CNN1, PRMT6, RPL17, NSUN2, PPP1R7, OS9, BAIAP2L1, ITGB4, SMTN, ZNF318, RIOX2, NOC2L, UBAP2, FBXO21, IRF2BP1, INPPL1, LRRFIP1, POLR2H, GDI2, NUCB1, IARS2, FTSJ3, PSMD12, LRWD1, ATP9A, LYPLA1, UBE2H, CLPP, RARS2, SMARCA4, YBEY, SEC23IP, TDP2, POLDIP2, RCC1L, L2HGDH, CTSL, SMARCA5, SMG8, EIF3D, GOLPH3L, HDDC2, APOBEC3G, NAP1L1, NXF2, HADHA, THTPA, NSUN4, PGRMC1, SLC12A7, LSM14A, HIRIP3, TRNT1, PRP4K, TM9SF3, EML2, SPTY2D1, UGDH, HSPB1, TPM2, HSPA1A, CRYAB, ATRX, WARS2, RPP30, ARMCX3, JMJD7, ANKRD28, RBM10, MCU, NAXE, SEPTIN8, COG1, PELP1, GID8, SDC1, HAT1, CAPNS1, RAB39B, LAS1L, NUDT15, D2HGDH, MAP1A, COG5, TTK, OXSM, RPL3, BOLA2, SORBS3, DOP1B, PLD3, NUP98, HPX, SH3GL1, THOC6, SRM, TBCE, TRMT10C, IARS1, PDIA4, EMG1, MCTS1, TOMM40, BLVRB, PDHA1, DHTKD1, PSMC5, SEC23B, MAN2A1, WASF2, RPS11, ATP6V1H, DUS1L, AP1G2, SFN, DDX46, H2BC18, CAPZA2, DTNBP1, DICER1, ITGA3, CDC73, NME1, MRPL15, PRKCA, AKAP12, DCTN4, NFIC, TOR1AIP1, RNPS1, TCERG1, POLR3A, MTHFD1, SMAD2, LRPPRC, PRMT5, ZC3H7B, GALK1, TMX4, EML4, NEBL, SKIC2, BYSL, ACACA, SERPINB1, IFRD2, HTATSF1, NUP155, SLC25A5, NRDC, MRPL49, GTPBP4, GBF1, VPS51, UAP1, RPS6KB1, BRIX1, DGKA, CRNKL1, KDM2A, TM9SF2, CPSF1, CCT3, FLNA, ECI2, DHX16, GOT1, TUT7, LUC7L2, GCN1, RPL15, TMOD3, PSMD5, PMM2, GANAB, NOMO2, CDC5L, OSBPL11, ZBTB7B, CALD1, PRCC, LARP4, GALNT7, PLCD1, EIF4H, COPB1, ZNFX1, NOP14, GNG5, BZW2, RPS9, GSR, AP3D1, ZNF451, USP8, IQGAP2, PITHD1, FAF1, EIF2B3, PSMD6, MRPS27, SAFB, EFTUD2, SYNGR2, ABHD11, MRPS18C, NOL3, EIF4G1, ACAA2, POP1, EIF2S1, TEX10, CCDC50, CDKN2AIP, MRE11, PRKAR1A, ISYNA1, USP15, ASPSCR1, DECR1, H2BC17, HYOU1, HNRNPA1, RAB5C, NUB1, BOP1, LARP1, DDX23, PTRH2, ICA1, EIF2AK2, METTL3, CTSH, MAPK3, KIAA0319L, IRF6, CACYBP, C8B, RPL13, ABCE1, BPHL, EIF3F, SMARCA1, ARID1A, ABCF3, P4HB, MRPL38, AR, ALG1, FH, CZIB, MRPS30, RRAS, SCRN2, TRIP6, OLA1, CAMSAP3, SH3BGRL, PDCD10, HOOK2, RPP38, MRPS31, TIMM44, PDLIM2, ACTN1, PIK3R1, MVD, AS3MT, ECSIT, GGCT, RPL6, EIF2B4, NUP88, LGALS3, PRCP, DNAJC10, RRP1, CALU, MTA3, NUCLEOLIN, PPOX, RBP7, C17orf75, PABPC4, DPH2, MYO5B, SLC25A22, CIAPIN1, RPL14, DOCK6, PRKG1, ACTC1, MFN1, TUBGCP3, CACNA2D1, RRBP1, PPP1R21, USP34, MAT2A, POLR3B, TSPO, IMP4, RPS16, HK1, MYL9, GLRX3, RPL5, EIF4A1, SCRN1, GALK2, GSN, ENO2, TCAF1, USP13, CHD4, NAXD, MMUT, DAP3, ACSS2, RAP1B, ATP2C1, RPL10A, LONP1, ALDH2, AKAP9, MRPL47, TCEAL3, ANXA7, MYO5C, BAG5, TUBB6, PPA2, EIF3M, NOP16, IMPDH2, TJP1, MRPL23, RPL27, NFKB2, COG4, NIT1, CAPRIN1, PFN2, GFM2, SSR4, DDX59, UPF2, GNB2, CYB5R2, PAPSS1, ATG9A, MAP1LC3B2, COQ8B, ZNF185, GRSF1, GCHFR, SRP54, TAGLN, PSIP1, RBM27, PDE6D, LARS2, LGALS3BP, TRRAP, MSMO1, SEC63, THRAP3, NCOA5, PRKCSH, AP2M1, MIER1, MRPL44, CAVIN3, CAPZB, TOMM70, MAPK1, NT5C, NDRG1, CKB, FKBP2, ARFGAP1, CHTF18, TUBA4A, DDAH2, DDX24, DYNLL2, JUP, BSDC1, SELENBP1, KTN1, FARSB, SMPD4, AP2A1, CAMK2G, HGD, ITGA5, ADSS1, CENPV, METTL1, FKBP5, NOB1, EHD1, MIA3, MRPL21, CLIC1, LMAN1, AARS2, VAT1, IMPA1, MYL6, RCC2, LAMA5, DNAJA3, SPG21, PMPCA, EIF3A, YES1, ILK, MECP2, MAP1B, RSU1, EIF3C, PPM1F, PDLIM4, RNF40, ANTXR2, MRPS34, KIF5B, SCRN3, DPYSL2, CAP2, DVL2, IPO4, RPS13, MRPS18B, SNX12, RILPL1, DHX37, MRTO4, GRIPAP1, DAAM1, GMPS, MAN1B1, BIN3, XPNPEP3, CSRP2, LANCL1, RRP12, CLPB, PURB, EIF2S3, DNAJC3, UBE2O, TIMMDC1, MRPS17, TMED10, PRDX4, THOC1, ACSM3, CCT4, COPE, TDRKH, PAICS, CDC42EP4, LPP, ACAD9, P4HA1, KLHL42, RPS23, FDPS, PTPN23, UQCR10, SLIRP, FAM3C, CMPK1, GOLPH3, NEK7, ETHE1, EHBP1L1, RPL7L1, ELP2, NECAP1, PPP1R12C, EPHX2, RAB3D, MRPL43, MSI2, GART, PUM3, ACSL1, RRP8, KRI1, ALCAM, PTCD3, GRPEL1, HNRNPK, MRPL39, SNX1, YAP1, PSME1, LIMS1, RIOK2, FBL, IMP3, PHPT1, RPL30, GAR1, MYO1C, NAA25, PRRC1, COX16, PPP1R12A, EBNA1BP2, LUC7L3, CLTC, PCMT1, ITGB1, ATAD3A, ZZEF1, DDB2, ALDOC, AMPD2, ARHGEF1, APOBEC3C, AIMP2, ANXA2, RPP40, ANXA1, TXNDC5, H3-3A, CAV1, ALDH9A1, GOLM1, PEBP1, CLU, THOC5, RPF2, TOP2A, CRYZ, NAALADL2, MRPL16, FOCAD, TIMP1, UBQLN1, NT5DC1, NUP205, SNU13, TMED9, G6PD, FASN, OXA1L, UBTF, PGM1, MTPAP, PSAP, PKP1, ZNG1A, LTN1, FARSA, GGA1, CBR1, TCP1, LRRC8E, BIRC6, PUS1, PSMD13, THOC7, RPS8, ERGIC1, CTSB, GLYATL1, UBQLN2, LARS1, MRPL1, PLPBP, UBR5, HAUS6, TARS2, GNB1, MYO6, GCSH, SNX6, SYMPK, MYO1D, TRMT1, RCN3, SLC25A10, VDAC2, EPB41L5, SYNE2, CYCS, PSMF1, RPS18, PDE12, FBXO2, SNTB2, USP48, CPD, NELFB, CRABP1, RUVBL2, BPTF, ECHS1, PPL, RPL38, CD59, MRPS5, COL7A1, PPCS, TMED4, UNC45A, EIF3J, H1-5, DHX57, GAPDH, MRPL9, UTP6, GEMIN5, PGAM5, RPL10, PRPF40A, EIF5B, PYCARD, SMU1, PGAM1, PITRM1, IGF2R, TMEM70, AHNAK, FHL1, CCT2, ETFDH, PPP2R1B, HEATR6, PRKDC, RBM25, RAB3GAP1, PAK1, TBC1D4, HSPA4L, ARFGEF3, FBXL18, COPB2, EIF3L, RCC1, COG6, VAV2, PRPF19, STX12, NOP56, GSDMD, TIMM8B, ACADSB, DNPEP, NUDT9, TMEM87A, PYGB, PRRC2B, ECPAS, BDH2, LGALS1, WDR18, CHP1, MPST, MSRA, NCAPG, SELENOM, RGS10, POSTN, SERPINB5, GSPT1, NSFL1C, PPIF, GDI1, HUWE1, MRPL4, PHKG2, PPIL2, CYP51A1, HSDL2, ANAPC5, COL6A1, LETM1, HECTD4, MAP3K20, HIBCH, GALNT3, SEC16A, MGME1, TPI1, GNL2, CPT2, DIAPH1, PYCR2, NCBP1, RBPMS, SRP68, CHD1L, MRPL17, RPL7A, GSTM2, UQCC5, EIF2S2, PDIA6, PCYT2, NDUFAF1, RANBP2, LIN7C, EARS2, DHX30, PDIA5, FLAD1, PDHX, KIF3B, ANXA6, SYAP1, BCAP31, PAIP1, GBA2, VPS13D, CBX3, TCEA1, UFM1, ATF7, ENOPH1, CCT8, TSG101, CNOT1, DCUN1D1, H4C1, PDLIM7, AGR2, UCHL1, PTPN1, GCDH, MYEF2, HINT3, SUPT5H, STX3, MRPL40, NPTN, USP47, EFHD2, CANX, SHTN1, PLK1, PDLIM1, FLNC, PUS7, GCLC, LAMC1, RPS3A, CRKL, MSRB3, MRPL46, PNPT1, H2AC21, APEX1, USP39, SRPRB, ARFIP2, TUBG1, NARS2, ADSL, SSRP1, COPA, LDHB, POLR1A, TEX2, REXO2, DTX3L, DARS1, RAD50, TRIM28, HYI, NHP2, PLCB4, RPL35A, KPNA4, ABCC4, NUP214, STIP1, UTP14A, GNL3, SF3A1, KIFBP, MRPS22, NDRG2, LGALSL, HADHB, EPRS1, ESD, DAG1, PSPH, SYNJ2, PMPCB, COG7, AP3S2, SSH3, NUDT19, SKIC3, TARS1, LNPEP, AK2, AGK, WBP11, HSP90AB1, PSMD11, MRPS7, RSF1, RPL34, CAMK2D, NOP58, RPS6KA4, EXOSC9, PARVA, CROCC, RAB5A, MRPS9, GOLGA5, ACTR8, DGLUCY, EXOC4, DUSP3, PRDX6, MCAT, GTF3C2, FAM50A, SMPDL3B, WDR1, SEC31A, RMDN3, COPG1, GAK, PSME3, CSK, HSPD1, INTS3, OGT, POLR2A, SGSM3, MRPS10, PPIB, NAGK, QSOX2, NEMF, OSBP, SPR, HSP90B1, ACYP1, HSPB6, FEN1, PAFAH1B2, ADISSP

Column: MOL2-13-2305-s005.xlsx-a_top_5_upstream_regulators-Upstream_Regulator
Caption: groups and found that five top upstream regulator pathways were enriched from these proteins (**Table S4**)  Table S4. IPA functional pathway analysis of 330 significantly regulated proteins characterized from PCZA cohort  Click here for additional data file
Genes (273): INPP1, TRIM54, HSPBP1, BCO2, DNAJB6, APOE, RICTOR, CTNNBIP1, DES, H2AX, NFKBIA, TP63, ESR1, P4HB, LIMA1, STK4, SRI, CYP1B1, NFE2, LARP1, IL24, PPP1R1A, MTOR, RAD51C, GH1, KITLG, PLA2R1, CYP1A1, ATP5F1A, CREB3, CREB3L2, BRD7, MKNK1, PPP3CA, OSM, PLN, NF1, IFRD1, KDELR1, HRAS, TOR1A, UXT, ELF3, CREB3L1, HSPA5, EDEM1, PTPA, FILIP1L, JUP, KAT5, DNAJC24, NCOR1, H2BC21, TCF7L2, CST5, SERPINA1, SFTPA2, WT1, EDN1, PLXNB1, DPH2, NCEH1, GAST, HOXA9, PAX3, E2F1, DRAP1, TBC1D10A, TDP2, LMNB1, KDM1A, ELOC, SMARCD1, LIN7C, BDNF, PA2G4, ELAVL1, NOTCH1, PDCD10, ERBB2, CERS4, MYCN, TMED10, BRCA1, PPARD, GEMIN7, SIAH2, STK11, CYP1A2, FILIP1, SGPL1, LAMB2, LRRFIP2, SRF, AKT1, ASF1B, PGR, CUL4B, CCN5, UCP1, FOS, PLEC, IPCEF1, SUPT16H, CYTH1, DOT1L, HNF4A, NR4A1, SMTNL1, PDIA6, SNAI1, SSRP1, CYTH3, HIP1, SFN, RARA, HSF1, HFE, EPO, PPP1R1B, WDR5, IL3, DPH1, INSR, CADPS, ARFGEF2, BRD2, PNPLA8, RRP1B, GFRA1, SRY, SOX4, DMD, ATN1, ATF3, PTEN, IL2, CFB, DST, TRAP1, EDN3, TGFB1, GABPA, NRF1, RCE1, FRAT2, ST6GALNAC1, TFEB, ATG5, KRT19, GSKIP, ATF6, CXCL12, SIRT7, PSEN1, ACOX1, PPARA, CTSD, CACYBP, VEGFA, ATXN2, RXFP2, RCC1, NDUFAF3, IRS1, SART3, FMR1, C2, PTPRE, TNK2, GIMAP1-GIMAP5, CXCR4, TCF12, SIX5, CSRP3, PPARGC1A, SYVN1, SBDS, ACKR3, PER1, PRNP, CCND1, BCO1, SIRT6, CDK11B, IGF1R, RNF14, CTDNEP1, FRAT1, LAMA2, XBP1, MDM4, KRAS, SLC12A6, FKBP5, KRT14, MAPT, MADD, RB1, CETP, DDX21, HTT, POLG, EGFR, CYTH2, FBXO32, TFAP2A, ANGPT2, SREBF2, SENP2, C1QBP, FOLR1, NDUFAB1, GABPB1, NME1, ITGA6, DDIT3, FN1, HSP90B1, PUF60, OGT, TNFSF8, HAO1, YWHAZ, OGA, PRKN, SRSF2, SRSF1, MMP12, PSEN2, ADCYAP1, PRPH, ATP1A2, NRP2, CAV1, RNASEH1, SMAD7, ACADS, ADAMTS12, CLCN5, PATZ1, ATF4, NAALADL2, PACS2, CLTRN, GPER1, PRL, LONP1, MYC, FBXW7, NFE2L2, TP53, IL4, MAT1A, CERS3, TAF1, CD28, SNCA, IL15, S100P, TGFB1I1, PMEPA1, PRKAG3, SDF4, ELF5, MIGA2, AR, ERG, COL10A1, PPP2R5A, IPMK, BAG1, APP

Column: MOL2-13-2305-s007.xlsx-d_Up-regulated-GN
Caption: two to three FFPE punches were analyzed for each of the 41 DLBCL tumors (**Table S6**)  Table S6. Detailed information of patients, tissue samples, protein matrix and regulated protein list for WLYM cohort, and potential drug targets by IPA  Click here for additional data file
Genes (89): BORCS7, CCDC88B, DNM1, BASP1, MAP1A, DUOX2, AKAP9, HBG2, MBP, ARRB2, PHIP, PACSIN1, RAB3A, SEC14L2, UCHL1, CIP2A, S100A1, AK1, TRIOBP, SYN1, CNP, PLEKHG2, FBP1, ITGA1, ZFYVE19, ASRGL1, CPSF7, RABIF, NHP2, CLIP2, SPR, SIK3, NUDT15, MRPL44, SKP1, SERPINA5, CKB, AHCTF1, STXBP3, TPPP, EPDR1, SCRN1, VPS8, PLS1, CAMKK2, CRYAB, PCYT2, CD99L2, GOT2, DPYSL2, PLP1, VPS13C, CNTN1, ENDOD1, NRGN, LSAMP, AKAP12, SURF1, APOC1, MT3, TUBB2B, S100B, FECH, GOLM1, ANKRD54, FNIP1, GNA11, ZMYND8, CKM, KIF20B, PHKB, ARGLU1, GFAP, SIRT2, TAX1BP1, QDPR, NEFL, UTRN, AGTPBP1, DZIP1, GNAO1, NEFH, PYGB, SYN2, UQCRC2, XPNPEP3, TUBB2A, EPS8L2, IGSF8

Column: MOL2-13-2305-s007.xlsx-e_Down-regulated-GN
Genes (6): HLA-DRB1, PAK2, PSMD9, TGFBI, MPO, ZAP70

Column: MOL2-13-2305-s007.xlsx-f_brain_contaminants-gene_name
Genes (19): S100B, DPYSL2, EPS8L2, CNTN1, PLP1, ASRGL1, CKB, CLIP2, NEFH, BASP1, SPR, S100A1, CAMKK2, EPDR1, SIRT2, VPS13C, LSAMP, ARRB2, TRIOBP

Column: MOL2-13-2305-s007.xlsx-g_17_drug_targets_by_IPA-Symbol
Genes (76): NHP2, UTRN, FNIP1, STXBP3, DZIP1, CNP, ZFYVE19, CPSF7, GOLM1, HLA-DRB1, SCRN1, CRYAB, PAK2, PLEKHG2, SIK3, MBP, SYN2, FECH, NRGN, CKM, SEC14L2, APOC1, DNM1, GNAO1, TGFBI, AKAP12, ZAP70, GNA11, CD99L2, ENDOD1, TPPP, FBP1, PACSIN1, NUDT15, AHCTF1, HBG2, KIF20B, MPO, GOT2, SKP1, ITGA1, VPS8, DUOX2, AGTPBP1, SYN1, PYGB, ZMYND8, NEFL, MAP1A, MRPL44, ANKRD54, XPNPEP3, AK1, RAB3A, BORCS7, TAX1BP1, PSMD9, AKAP9, TUBB2A, GFAP, PLS1, ARGLU1, RABIF, SERPINA5, IGSF8, CIP2A, MT3, PCYT2, TUBB2B, UCHL1, QDPR, PHIP, CCDC88B, PHKB, SURF1, UQCRC2

Column: MOL2-13-2305-s004.xlsx-5_regulated_prot-gene
Caption: each sample were analyzed. Of these samples, we randomly selected 33 for technical replicates (**Table S3**)  Table S3. Detailed information of patients, tissue samples, protein matrix and regulated protein list for PCZA cohort  Click here for additional data file
Genes (326): ANP32A, MCAM, RPS15A, ANXA3, RPS20, APRT, RACK1, STK38L, USP39, RPS21, USP47, ABI3BP, YWHAE, NDRG1, KIF13B, DCXR, SGSH, ASAH1, NME3, YBX3, SEC62, U2AF2, RPS3, ACP3, KRT18, KRT8, ERP29, UCHL1, ACAD8, RPSA, SLMAP, ARF6, HNRNPC, OLFML1, ALDH18A1, RPL36, AHCYL2, SPON2, EIF2B4, ALDH6A1, RAN, SPATS2, SMIM20, TXNDC17, RAB4A, UGT1A6, PBXIP1, APOBEC3H, NUDT4, FLNC, IDH1, TM9SF1, GCC1, AGR2, TOMM20, CADPS2, COPA, ADGRG1, LAMB1, CBX3, HNRNPCL1, CHMP6, IL16, FLNA, RNASET2, TPM3, GALNT3, TGOLN2, ATP6V0D1, COL14A1, COPZ1, H1-5, KHSRP, RPL8, ALDH1A3, ASPN, PDIA3, CTSD, AGFG1, PSMA3, DES, RAB3D, PPIB, PGLYRP2, TGFBI, AP1G1, GLO1, RPL13, RPL21, DBI, EWSR1, COG6, RPS4X, SNRPD3, GSTM2, SRP14, MFAP4, GOT2, GFPT1, PTRHD1, MT-CO2, RPL38, RPL22, RBM25, SRSF2, CNTN1, MGP, LDB3, SNTB1, TPP1, CNDP2, BCAM, RAB27B, NIPSNAP2, MCM3AP, FAM184A, DHX9, COPE, RPL6, NIPSNAP3A, PCBP2, NCOA5, LAMA4, ABHD11, ADGRG4, ASF1A, BASP1, DCAF8, ADH1C, HSPD1, HNRNPA2B1, HIBCH, MRPL1, TPRKB, LRPPRC, HSP90AB1, SLIRP, THYN1, MRPL13, HNRNPA3, EEF1A2, DHX32, GAA, STX6, CTNNA1, GTF2I, CLTC, PITPNA, RPS10, RCC1, CLIC1, RPS25, DUSP23, ATP5F1B, HNRNPL, RPL7, CIAPIN1, HEXB, LMAN1, CCDC50, KANK1, LGALS3BP, PLCG1, THOP1, PAFAH1B3, ETFB, ASRGL1, ECH1, FAM120C, PEPD, RPL12, RDH11, PLA2G7, GGPS1, MDH2, PABPC4, PABPC1, DECR1, SYNPO2, MAP7, RBMXL1, HSPA2, LZIC, FTL, EEF2, KRT79, PMM2, RPS7, SNRPD2, CSTB, ILF3, GLUD1, PTBP1, RPL3, RPL27A, FBP1, NUBP1, KLK3, ATP5F1A, COX6C, LAMP2, RPL24, RPL4, HSD17B10, PYCR1, B2M, HNRNPD, P4HB, AZGP1, PHB2, NASP, ALDH7A1, HNRNPR, SCARB2, PARVA, RPL18, RRAS, CES1, ZNF207, PRDX3, DHRS7, CD9, PABPN1, KLK2, RAB2A, RPS28, RPL31, SORD, PHB1, COX7A2, KLHL22, H1-0, TSC22D1, TXN, NANS, LMOD1, CTNNB1, UBA1, DBT, S100A4, HNRNPUL1, TDRKH, MCCC2, PPIA, PGLS, STK24, ZNF185, DCUN1D5, RFESD, NHP2, HSF1, BDH1, NDUFV2, RPS19, RTF1, RPL27, TMED9, SEC23B, GAREM2, NOP58, WNT5B, FUBP1, BCAT2, MACROH2A1, ADH1B, MRPL23, SMS, H4C1, RPS3A, ECI2, HNRNPM, DRAP1, DDAH1, FOLH1, PRMT5, SRSF3, ICA1, MRE11, GNE, RPS16, TARDBP, LYPLA1, TRIP11, HNRNPK, MYEF2, DDT, COX5B, EPM2AIP1, FOXRED1, MAOA, ACOT2, S100A11, C1QBP, PET100, C5, XRCC6, SPARCL1, VPS35L, ILF2, PRDX5, XRCC5, STXBP2, ERH, GSS, ARL2BP, HSPA5, CRYM, PROS1, HSP90B1, PRP4K, VCP, RPS13, NUCLEOLIN, NME2, IFI30, ATP1A1, HSPE1, RPL35, RAB27A, NOL9, AP1G2, CTBP2, SNRPE, CPE, GNPNAT1, CPSF7
